Source: Rummagene, which extracts columns of genes from supplementary tables. Genes are given as human symbols even where the study used another organism, and not in the table's order.

Genes (992): A2M, AARD, ACKR1, ACP5, ACTA2, ACTB, ACTC1, ACTG1, ACTG2, ADAMDEC1, ADAMTS1, ADAMTS4, ADH1B, ADH1C, ADH7, ADIRF, ADM, AGER, AGR2, AGR3, AIF1, AK1, AKAP12, AKR1B1, AKR1C1, AKR1C3, ALB, ALDH1A1, ALDH1A3, ALDH2, ALDH3A1, ALDOA, ALOX15, ALOX5, ALOX5AP, ANGPT2, ANGPTL4, ANKRD1, ANKRD36C, ANXA1, ANXA2, ANXA5, AP2S1, APLP2, APOBEC3A, APOC1, APOD, APOE, AQP1, AQP3, AQP5, AREG, ARHGDIB, ARL6IP1, ARPC1B, ARPC2, ARPC3, ARPC5, ASAH1, ASCL1, ASCL3, ASPN, ATP1B1, ATP1B3, ATP6V0B, ATP6V0C, ATP6V0D1, ATP6V0E1, ATP6V1F, ATP6V1G3, AZGP1, B2M, BBLN, BCAM, BCAP31, BCL2A1, BGN, BIRC3, BIRC5, BPIFA1, BPIFB1, BPIFB2, BRI3, BSG, BTF3, C11orf96, C11orf97, C12orf75, C16orf89, C19orf33, C1QA, C1QB, C1QC, C1QTNF3, C1R, C1S, C1orf162, C3, C4BPA, C6orf58, C7, CA1, CA2, CA3, CA4, CALCA, CALD1, CALM1, CALM2, CALY, CAMP, CAP1, CAPG, CAPS, CAPSL, CAV1, CBR3, CCDC146, CCDC17, CCDC170, CCDC78, CCDC80, CCL11, CCL13, CCL17, CCL18, CCL19, CCL2, CCL20, CCL21, CCL22, CCL23, CCL5, CCL7, CCL8, CCN1, CCN2, CCN5, CCNB1, CCNB2, CCNO, CCR7, CCT2, CD14, CD163, CD1B, CD1C, CD1E, CD207, CD24, CD27, CD37, CD44, CD52, CD53, CD55, CD59, CD63, CD68, CD69, CD74, CD79A, CD9, CDC42, CDHR3, CDK1, CDKN3, CEACAM5, CEACAM6, CEBPB, CEBPD, CEL, CENPF, CES1, CETN2, CFAP126, CFAP141, CFAP144, CFAP276, CFAP53, CFAP90, CFAP95, CFB, CFD, CFL1, CH25H, CHCHD2, CHGA, CHGB, CHI3L1, CHI3L2, CHIT1, CHST9, CIB1, CIBAR2, CIMAP1B, CIMAP3, CIMIP1, CITED2, CKB, CLC, CLCA2, CLDN10, CLDN3, CLDN4, CLDN5, CLDN7, CLEC10A, CLEC14A, CLEC3B, CLEC9A, CLIC1, CLU, CLXN, CNN1, COL1A1, COL1A2, COL22A1, COL3A1, COL6A2, COMP, COMT, COTL1, COX4I1, COX4I2, COX5B, COX6B1, COX6C, COX7A2, COX7C, COXFA4, COXFA4L3, CP, CPA3, CPB1, CPE, CPLX2, CPVL, CRABP2, CRIP1, CRISP3, CSF2, CSF3, CST1, CST3, CST6, CSTA, CSTB, CTSA, CTSB, CTSC, CTSD, CTSG, CTSH, CTSK, CTSL, CTSS, CTSZ, CTXN1, CX3CL1, CXCL1, CXCL10, CXCL11, CXCL12, CXCL13, CXCL14, CXCL16, CXCL17, CXCL2, CXCL3, CXCL5, CXCL6, CXCL8, CXCL9, CXCR4, CYB5A, CYBA, CYBB, CYP1B1, CYP24A1, CYP26A1, CYP27A1, CYP2A6, CYP2F1, CYP4B1, DBI, DCN, DDC, DECR1, DEFA4, DEFB1, DEFB4A, DERL3, DES, DIO2, DIRAS3, DKK1, DMBT1, DNAAF1, DNAH12, DNAH5, DNASE1L3, DNASE2, DSTN, DUSP1, DYNLL1, DYNLRB2, DYNLT2B, ECRG4, EDN1, EDN2, EDNRB, EEF1A1, EEF1B2, EEF1G, EFEMP1, EGFL7, EGR1, EIF1, ELF3, EMCN, EMP1, EMP2, EMP3, ENO1, EPAS1, ERICH3, EZR, F3, FABP3, FABP4, FABP5, FABP6, FABP7, FAM107A, FAM216B, FAM229B, FAM3D, FAU, FBLN1, FBP1, FCER1A, FCER1G, FCGBP, FCGR1A, FCGR3A, FCGRT, FCN1, FCN3, FDCSP, FDX1, FGA, FGFBP1, FGG, FKBP11, FKBP1A, FN1, FOLR1, FOS, FOSB, FOXI1, FOXJ1, FPR1, FSTL3, FTH1, FTL, FXYD3, G0S2, GABARAP, GADD45B, GAPDH, GAS1, GBP1, GCHFR, GDF15, GEM, GFRA3, GHRL, GLIPR2, GLRX, GLUL, GMFG, GNG11, GNLY, GP2, GPC3, GPNMB, GPR183, GPX3, GPX4, GRN, GRP, GSN, GSTA1, GSTA2, GSTO1, GSTP1, GZMB, GZMK, H1-1, H2AZ1, H3-3B, H4C3, HAMP, HAS1, HBA1, HBA2, HBB, HCK, HCST, HERPUD1, HEXA, HEXB, HIGD1B, HINT1, HLA-A, HLA-B, HLA-C, HLA-DMA, HLA-DMB, HLA-DPA1, HLA-DPB1, HLA-DQA1, HLA-DQA2, HLA-DQB1, HLA-DQB2, HLA-DRA, HLA-DRB1, HLA-DRB5, HLA-E, HMGB1, HMGB2, HMGB3, HMGN2, HMGN3, HMMR, HMOX1, HNRNPA1, HOATZ, HOPX, HP, HPGD, HS3ST1, HSP90AA1, HSP90AB1, HSP90B1, HSPA1A, HSPA6, HSPA8, HSPB1, HTRA3, HYAL2, ICAM1, ID1, ID2, ID3, IDO1, IER2, IER3, IFI27, IFI30, IFI6, IFITM1, IFITM3, IGFBP2, IGFBP3, IGFBP5, IGFBP6, IGFBP7, IGFL1, IGLL1, IGLL5, IGSF6, IL13, IL17C, IL1B, IL1R2, IL1RN, IL22, IL32, IL33R, IL5, IL6, IL7R, INHBA, ISG15, ITLN1, ITM2B, ITM2C, JCHAIN, JSRP1, JUN, JUNB, KCNE4, KLF5, KLK10, KLK11, KLK12, KLRB1, KRT13, KRT14, KRT15, KRT16, KRT17, KRT18, KRT19, KRT23, KRT4, KRT5, KRT6A, KRT7, KRT8, KRTAP3-1, KYNU, LAMP1, LAMP2, LAMTOR1, LAPTM5, LCN2, LDHA, LDHB, LDLRAD1, LGALS1, LGALS2, LGALS3, LGALS3BP, LGALS7B, LIF, LILRB4, LIPA, LMNA, LPL, LPO, LRPAP1, LRRC23, LRRC46, LRRFIP1, LRRIQ1, LSP1, LST1, LTA4H, LTB, LTF, LUM, LY6D, LY6E, LYAR, LYNX1, LYPD2, LYZ, MALL, MARCO, MCEMP1, MDH1, MDK, MED24, MEDAG, MFAP4, MFAP5, MGP, MGST1, MGST3, MIF, MKI67, MMP10, MMP11, MMP12, MMP7, MMP9, MNDA, MORN2, MORN5, MRC1, MS4A2, MS4A4A, MS4A6A, MS4A7, MS4A8, MSMB, MSR1, MT1A, MT1E, MT1F, MT1G, MT1H, MT1M, MT1X, MT2A, MUC1, MUC20, MUC4, MUC5AC, MUC5B, MUC7, MUCL1, MYC, MYH11, MYL12A, MYL12B, MYL6, MYL9, MYOC, MZB1, NACA, NAMPT, NAPSA, NCCRP1, NCOA7, NDUFS5, NEFL, NEFM, NFKBIA, NHERF2, NKG7, NMB, NNMT, NOP10, NPC2, NPM1, NTM, NTS, NUPR1, NUSAP1, OAZ1, OGN, OLR1, OMD, ORM1, OTP, PABPC1, PAEP, PAPPA, PCOLCE, PCOLCE2, PCP4, PCSK1N, PDLIM1, PDZK1IP1, PEBP1, PEBP4, PERP, PF4, PFDN5, PFN1, PGC, PGK1, PI15, PI16, PI3, PIERCE1, PIGR, PILRA, PIP, PKM, PLA2G2A, PLA2G2D, PLA2G7, PLAC8, PLAC9, PLAT, PLAUR, PLBD1, PLD3, PLIN2, PLN, PLP1, PLVAP, POMP, POSTN, PPBP, PPDPF, PPIA, PPP1R14A, PPT1, PRAP1, PRB1, PRB3, PRB4, PRDX1, PRDX5, PRF1, PRG4, PRH1, PRH2, PRR13, PRR4, PRSS2, PRSS21, PRSS23, PSAP, PSCA, PSMA6, PSMA7, PSME2, PTGDS, PTMA, PTPRN, PTTG1, PTX3, PYCARD, RAC1, RAMP2, RARRES1, RARRES2, RBP4, RDH12, REEP5, RERGL, RETN, RGCC, RGS1, RGS16, RGS2, RGS4, RHCG, RHOA, RHOB, RMDN3, RNASE1, RND1, RNH1, ROPN1L, RPL10, RPL10A, RPL11, RPL12, RPL13, RPL13A, RPL14, RPL15, RPL17, RPL18, RPL18A, RPL19, RPL21, RPL22, RPL23, RPL23A, RPL24, RPL26, RPL27, RPL27A, RPL28, RPL29, RPL3, RPL30, RPL31, RPL32, RPL34, RPL35, RPL35A, RPL36, RPL36AL, RPL37, RPL37A, RPL38, RPL39, RPL4, RPL41, RPL5, RPL6, RPL7, RPL7A, RPL8, RPL9, RPLP0, RPLP1, RPLP2, RPRM, RPS11, RPS12, RPS13, RPS14, RPS15, RPS15A, RPS16, RPS17, RPS18, RPS19, RPS2, RPS20, RPS21, RPS23, RPS24, RPS25, RPS26, RPS27, RPS27A, RPS27L, RPS28, RPS29, RPS3, RPS3A, RPS4X, RPS5, RPS6, RPS7, RPS8, RPS9, RPSA, RRAD, RRM2, RSPH1, RSPH9, RTKN2, RTN4, S100A1, S100A10, S100A11, S100A12, S100A14, S100A2, S100A3, S100A4, S100A6, S100A7, S100A8, S100A9, S100B, S100P, SAA1, SAA2, SARAF, SAT1, SCD, SCG2, SCG5, SCGB1A1, SCGB2A1, SCGB3A1, SCGB3A2, SCGN, SCPEP1, SCT, SDC4, SDCBP, SDS, SEC11C, SELE, SELENBP1, SERF2, SERPINA1, SERPINA3, SERPINB11, SERPINB2, SERPINB3, SERPINB4, SERPINE1, SERPINF1, SERPING1, SFN, SFRP2, SFRP4, SFTA2, SFTPA1, SFTPA2, SFTPB, SFTPC, SFTPD, SH2D6, SH3BGRL, SH3BGRL3, SLC25A5, SLC25A6, SLC26A4, SLC34A2, SLC35D3, SLC44A4, SLC6A14, SLC7A7, SLN, SLPI, SMIM22, SMR3A, SNTN, SNX10, SNX2, SNX3, SOCS2, SOCS3, SOD2, SOD3, SOSTDC1, SOX17, SOX4, SPAG6, SPARCL1, SPI1, SPINK1, SPMIP6, SPP1, SPRR2A, SPRR2D, SPRR3, SPRY1, SRGN, SRP14, SSR4, SST, STC1, STEAP4, STMN1, STXBP2, SYT8, TAC1, TACSTD2, TAGLN, TAGLN2, TALDO1, TCL1A, TCN1, TEKT1, TFF1, TFF3, TFPI2, TFRC, THBS1, TIMP1, TIMP3, TK1, TKT, TM4SF1, TM4SF4, TMBIM6, TMC5, TMEM100, TMEM176B, TMEM190, TMEM45A, TMEM59, TMSB10, TMSB4X, TNFAIP6, TNFRSF17, TNFSF10, TNIP3, TOP2A, TPM2, TPPP3, TPSAB1, TPSB2, TPT1, TREM1, TREM2, TRH, TSC22D1, TSC22D3, TSPAN1, TSPAN19, TSPAN8, TSPO, TTR, TUBA1A, TUBA1B, TUBB, TUBB1, TUBB4B, TXN, TXNIP, TYMP, TYMS, TYROBP, UBA52, UBB, UBC, UBD, UBE2C, UPK1B, UQCR11, UQCRB, UTS2, VAMP8, VCAM1, VCAN, VIM, VMO1, VSIG4, VWF, WDR38, WFDC12, WFDC2, WIF1, XAGE2, XBP1, XCL1, XCL2, YBX1, YWHAH, ZFP36, ZFP36L1, ZG16B, ZMYND10
Column: Supplemental_Tables.xlsx-Supplemental_Table_S6-Supplemental_Table_S6_The_weight_of_each_gene_in_COVID-19_Mild; Supplemental_Tables.xlsx-Supplemental_Table_S7-Supplemental_Table_S7_The_weight_of_each_gene_in_COVID-19_Severe

Paper: PMC11368180
